Source: Rummagene, which extracts columns of genes from supplementary tables. Genes are given as human symbols even where the study used another organism, and not in the table's order.

Genes (12): ACTB, ATP5F1B, B2M, GAPDH, HPRT1, OAZ1, RPL13A, RPL22, RPL27, RPL30, RPS29, YWHAZ
Column: 41598_2020_62226_MOESM1_ESM.docx-1-Gene
Caption: the most suitable reference genes, we performed NormFinder analysis at the first step of differentiation3**1**  Supplementary Information

Genes (12): ATP5F1B, CPM, FOXA2, NKX2-1, OAZ1, PDPN, SFTPB, SFTPC, SFTPD, SOX17, SOX2, SOX9
Column: 41598_2020_Article_62226.nxml--Gene
Caption: the most suitable reference genes, we performed NormFinder analysis at the first step of differentiation**3**  Evaluation of reference gene stability using NormFinder in hiPSC and DEATP5BGNB2LOAZ1RPL13GAPDHB2MYWHAZRPS29RPL27RPL30HPRT1ACTB

Genes (11): ACTB, ATP5F1B, B2M, GAPDH, HPRT1, OAZ1, RPL13, RPL27, RPL30, RPS29, YWHAZ
Column: 41598_2020_Article_62226.nxml--Gene_name; 41598_2020_Article_62226.nxml--Intergroup_variation

Paper: PMC7099095
